Paper: PMC8126821
Gene lists read by software from the paper's tables and supplementary files (Rummagene). Names were converted to human gene symbols, whatever the organism studied; row order is not kept.

Column: BTM2-6-e10209-s001.docx-0-gene_name
Caption: anti‐oxidant enzymes, including PDH, GPx, PON, SOD, CAT, and TXNR, was transcriptionally up‐regulated (Table **S1**)  Table S1: Mitochondria activated anti‐oxidant system of cells. Table S2: Mitochondria up‐regulated OXPHOS‐related enzymes and proteins in the respiratory chain. Table S3: Mitochondria increased autophagy‐associated gene transcription. Table S4: Mitochondria down‐regulated cell cycle‐associated gene transcription. Table S5: Mitochondria increased gene transcription of metabolic enzymes and protein Table S6: Mitochondria up‐regulated gene transcriptions of a series of MUPs. Table S7: Mitochondria up‐regulated gene transcriptions of UPRmt markers  Click here for additional data file
Genes (5): CAT, PON1, SOD1, SOD2, TXNRD1
